Paper: PMC10876156
Gene lists read by software from the paper's tables and supplementary files (Rummagene). Names were converted to human gene symbols, whatever the organism studied; row order is not kept.

Column: fonc-14-1246308.nxml-Table_1-Gene
Genes (14): AGT, CXCL9, DEFB1, ERAP2, GH1, IL1R2, IL20RB, LMBR1L, MET, PLAAT4, PLAU, TNFSF10, TRAF3, TYK2
